Paper: PMC3157390
Source: Rummagene, which extracts columns of genes from supplementary tables. Genes are given as human symbols even where the study used another organism, and not in the table's order.

Column: pone.0023473.s009.docx-0-Region
Caption: the GWAS catalog can be found for all attempted replications with well-matching phenotypes in **Table S7**  Data from GWAS catalog for associations with strictly matching phenotypes. PMID: PubMed ID. RAF = risk allele frequency. OR/Beta = odds ratio or beta (effect size). CI = confidence interval.(DOCX)  Click here for additional data file
Genes (187): ABO, ADAMTS17, ADAMTS9, ADCY5, ADGRG6, ANK3, AR, ATG16L1, BACH2, BAK1, BANK1, BDNF, BLK, BMP2, BMP4, BMP6, C1QTNF6, CACNA1C, CARD9, CATSPER4, CCL21, CCR4, CCR6, CD226, CD247, CD40, CD58, CD6, CD69, CDH1, CDKAL1, CENPW, CHRNA3, CLDN14, CLEC16A, CLPTM1L, CTLA4, CTSH, CXCL12, CXCR4, DGKH, DLEU7, DNM3, EHBP1, EIF3H, EMSY, ERBB3, ETS1, EXOC2, FAM13A, FGFR2, FOXE1, FTO, FXR1, GLIS3, GNA12, GNPDA2, GRM5, GSDMB, HERC2, HHEX, HHIP, HLA-B, HLA-C, HLA-DQA1, HLA-DRA, HLA-DRB1, HMGA2, HNF1B, HNF4A, ICOSLG, IFIH1, IGF2BP2, IHH, IL10, IL12A, IL12B, IL13, IL17REL, IL23R, IL27, IL2RA, ILRUN, INS, IRF4, IRF8, IRGM, ITGA6, ITGAM, ITLN1, JAK2, JAZF1, KCNJ11, KIF1B, KITLG, KLK3, LDLR, LIN28B, LMTK2, LPP, LSP1, MAP3K1, MC1R, MC4R, MCTP1, MIA3, MMRN1, MRAS, MSMB, MST1, MTCH2, MTHFD1L, NAA25, NEGR1, NFIA, NINJ2, NKX2-1, NKX2-3, NKX3-1, NOD2, NR5A2, NRGN, NSF, OCA2, ORMDL3, PAX1, PCSK9, PDE4D, PDLIM5, PECR, PHACTR1, PICALM, PIGU, PLEK, PRKCQ, PRKG2, PSCA, PSMG1, PSRC1, PTCH1, PTGER4, PTPN2, PTPN22, PXK, REL, RGS1, RHOU, RHPN2, RNF186, RNLS, RUNX3, SCMH1, SH2B3, SLC22A3, SLC24A4, SLC30A8, SLC45A2, SMAD7, SNCA, SOCS2, SPAG17, SPRY4, STAT3, STAT4, TAGAP, TCF4, TCF7L2, TCHH, TET2, THADA, TMEM18, TNFAIP3, TNFRSF1A, TNFRSF6B, TNFSF15, TNIP1, TP63, TYR, TYRP1, UBASH3A, UQCC1, WDR12, ZBTB38, ZMIZ1, ZNF365, ZNF462, ZNF678

Column: pone.0023473.s005.docx-0-Region; pone.0023473.s010.docx-0-Region
Caption: summary list of these replications can be found in Table 2 (full list in **Table S3**)  All successful replications without strictly matching phenotypes. Phenotype = 23andMe phenotype. Published = published phenotype. OR = 23andMe odds ratio. a Note that this replication is in the opposite direction from that reported in the GWAS catalog. However, a close reading of the original report shows that the direction of the effect was misreported in the GWAS catalog.(DOCX)  Click here for additional data file
Genes (35): ABCG8, APOA1, APOB, ATP2B1, C2, C3, CELSR2, CHRNA3, CILP2, CYP17A1, CYP1A1, DNAH11, DOCK7, FADS1, FGF5, GCKR, GGT1, HNF1A, IL12RB2, LDLR, LIPC, MAFB, MEF2C, MEPE, NCAN, PCSK9, PNPLA3, SH2B3, SOX6, SPTBN1, TOMM40, TRIB1, UGT1A1, ULK4, ZNF652

Column: pone.0023473.s004.docx-0-Region
Caption: the 392 attempted associations in 36 of the 50 phenotypes (Figure 1, Table S1, **Table S2**)  All quantitative replications attempted. Risk = risk allele for original SNP. Size = number of participants. Chr = chromosome. Beta = 23andMe beta (effect size). Rep = replicated.(DOCX)  Click here for additional data file
Genes (63): ADAMTS17, ADCY5, ADGRG6, ANAPC13, ANKS1A, BCAS3, BCDIN3D, BDNF, BMP2, BMP6, CABLES1, CATSPER4, CCNL1, CDK6, CRLF3, DIS3L2, DLEU7, DNM3, EFEMP1, EXOC2, FTO, GDF5, GNA12, GNPDA2, GRM5, H1-3, HERC2, HHIP, HMGA1, HMGA2, IHH, ILRUN, IRF4, JAZF1, KCTD15, LCORL, LIN28B, MC1R, MC4R, MTCH2, NEGR1, NOG, PEX2, PLAG1, PRKG2, PTCH1, SCMH1, SEC16B, SH2B1, SH3GL3, SLC24A4, SLC45A2, SOCS2, SPAG17, TCHH, TMEM18, TRA2B, TRIP11, TSEN15, TYR, ZBTB38, ZNF462, ZNF678

Column: pone.0023473.s003.docx-0-Region
Caption: quantitative of the 392 attempted associations in 36 of the 50 phenotypes (Figure 1, **Table S1**)  All binary replications attempted. Risk = risk allele for original SNP. Chr = chromosome. log(OR) = 23andMe log odds ratio. Pub log(OR) = Published log odds ratio. Rep = replicated.(DOCX)  Click here for additional data file
Genes (200): ABO, ADAMTS9, ANK3, APOE, AR, ATG16L1, BACH2, BAG6, BAK1, BANK1, BLK, BLTP1, BMP4, BNC2, C1QTNF6, CACNA1C, CARD9, CCL21, CCR1, CCR4, CCR6, CD226, CD247, CD40, CD58, CD6, CD69, CD80, CDC123, CDH1, CDH10, CDKAL1, CDKN2A, CELSR2, CENPW, CEP72, CHRNA3, CIITA, CLDN14, CLEC16A, CLPTM1L, CTLA4, CTSH, CXCL12, CXCR4, CYP17A1, DENND1B, DGKH, DLD, EHBP1, EIF3H, EMSY, ERBB3, ETS1, EXOC2, FAM13A, FAM167A, FCGR2A, FGFR2, FOXE1, FTO, FXR1, GLIS3, GSDMB, HHEX, HHIP, HLA-C, HLA-DQA1, HNF1B, HNF4A, HORMAD2, ICOSLG, IFIH1, IFNG, IGF2, IGF2BP2, IL10, IL12A, IL12B, IL13, IL17REL, IL18RAP, IL23A, IL23R, IL27, IL2RA, INS, IRF4, IRF5, IRF8, IRGM, ITGA4, ITGA6, ITGAM, ITLN1, JAK2, JAZF1, KCNJ11, KIF1B, KIF5A, KITLG, KLF5, KLK3, LACC1, LDLR, LMTK2, LPP, LRRK2, LSP1, MAP3K1, MAPT, MC1R, MCTP1, METTL1, MIA3, MMEL1, MMRN1, MRAS, MSMB, MST1, MTHFD1L, MYC, NFIA, NINJ2, NKX2-1, NKX2-3, NKX3-1, NOD2, NOTCH2, NR5A2, NRGN, NSF, NUDT10, OCA2, OLIG3, ORMDL3, PADI4, PALB2, PARK7, PAX1, PCSK9, PDE4D, PDLIM5, PECR, PHACTR1, PICALM, PIGU, PLEK, PRDM1, PRKCQ, PSCA, PSMG1, PSRC1, PTGER4, PTPN11, PTPN2, PTPN22, PTPRK, PXK, REL, RGS1, RHOU, RHPN2, RNF186, RNLS, RUNX3, SH2B3, SLC22A3, SLC24A4, SLC30A8, SLC5A3, SMAD7, SMURF1, SNCA, SPRY4, STAT3, STAT4, TACC3, TAGAP, TCF4, TCF7L2, TET2, THADA, TLR7, TNFAIP3, TNFRSF14, TNFRSF1A, TNFRSF6B, TNFSF15, TNIP1, TOX3, TP63, TSPAN8, TYR, TYRP1, UBASH3A, WDR12, WFS1, ZMIZ1, ZNF365
